Gene lists read by software from the paper's tables and supplementary files (Rummagene). Names were converted to human gene symbols, whatever the organism studied; row order is not kept.

Genes (49): NRXN3, SCG2, EGFR, LRRC4C, NIN, FGD2, ADAMTS17, EPHB6, C3, GNG11, TAFA2, RGS5, SLC38A11, CSF1R, RALYL, GRM8, IGF1, DCC, FGF12, SOX6, DOCK8, CHGA, CALM3, TNK2, GPCPD1, ENPP2, HIGD1B, ATP1B2, RYR3, PLD5, MMP16, CLU, NKAIN3, PAMR1, ALK, AGAP1, TSPAN7, NGEF, TMEM165, ARL4C, SYT1, KIT, GPRC5A, EPS8, PRMT8, KCNH8, PTPRM, SNRPN, DPP10
Column: Data_Sheet_1.xlsx-Sheet1-Unnamed_22

Genes (48): NXPH2, CTNNA2, TMTC2, LRRC32, COL21A1, NLGN1, RPS6, CCK, ROBO1, RIMS2, SLC17A7, SCN8A, CALD1, C1QA, AHNAK, LUZP2, ACSS1, NRXN3, TAGLN2, KCNIP1, MKNK1, SNRPN, TMEM144, LRP1, KCTD16, SMOC1, NECAB1, OLFM3, PIK3R5, THY1, MYO16, PDE1C, ATP1A1, ST6GALNAC3, KCNC1, ZNF804B, APLP1, DLGAP1, EYA4, HLA-DRA, NTNG1, NPAS3, CDH9, PRDM16, ELAPOR1, CNTNAP2, OLFML1, GABRG1
Column: Data_Sheet_1.xlsx-Sheet1-Unnamed_37

Genes (45): FRMD4A, SCG2, CNTNAP2, TMTC1, NKAIN2, SFMBT2, UBC, NCAN, RXFP1, LRP8, PDE4D, RTN1, LDB3, SERPINB9, EPB41L2, CNTN4, RUNDC3B, ELOVL1, KLF2, JCAD, CLMN, ENO2, SLC16A1, CIT, HHIP, ASIC2, STMN2, NELL2, SHISA9, COL4A5, CRACD, GLIS3, PALLD, ADM, SERINC1, PTPRT, CAMK2A, RBMS3, TMSB10, COL11A1, GRIA1, SCARA3, NRGN, CD53, MEF2C
Column: Data_Sheet_1.xlsx-Sheet1-Unnamed_43

Genes (40): HEPH, CALN1, UBB, PPFIBP1, PDE4B, PTPRM, SDK1, MYRIP, RHOBTB2, TNFSF15, ACSL6, ARPP19, BRINP1, UCHL1, BTNL9, IRAK2, GAD1, RASGRF2, COL16A1, ACSS1, ZNF385D, MAML2, GABRG3, CADPS, JUNB, TMEM132C, CDH9, SRRM1, NDST3, ENC1, TUBB4A, SLC17A7, GLUD1, PTPRB, ELAVL4, RGS6, CTXND1, COL4A1, CAMK2G, SATB2
Column: Data_Sheet_1.xlsx-Sheet1-Unnamed_50

Genes (44): RFX4, NFIA, MAG, ATM, ARPP21, VANGL1, RASGRF2, HES1, ELAVL2, GGT5, SYT1, OPCML, NHS, PPM1E, MAPK10, TOX, CD22, PLEKHH1, GRIN2A, MAST4, DMTN, KLHL32, NLGN1, WLS, GPC6, CHSY3, CPNE5, NRCAM, CXCL1, KALRN, RAB6B, GNAS, OXR1, ENTPD3, PRUNE2, APC, CPNE4, CNTNAP4, RIMS3, NALF1, ASPH, TENM3, DTNA, ENPP1
Column: Data_Sheet_1.xlsx-Sheet1-Unnamed_54

Genes (39): ERC2, ZNRF2, ZEB2, HSP90AB1, NWD2, NET1, ADCY2, TCEAL2, ANO4, EFNA5, SOX8, WFS1, TSPAN7, SLC38A1, TTYH1, MGAT4C, GRIK1, KCNH7, CALN1, NRXN1, RALYL, RBMS3, RTN4, KCNAB1, CADPS2, SLF1, CABP1, STMN2, CDH8, TRIM2, COL14A1, CREG2, GABRB2, FRMD4A, ZMAT1, FAM78B, LYN, EGFR, SAT1
Column: Data_Sheet_1.xlsx-Sheet1-Unnamed_76

Genes (38): FXYD6, NRROS, SORBS2, DLG1, SLC24A3, TMEM98, CDC45, FAM184A, LRRC4C, CORO6, SRP14, GNA14, CNTNAP5, PDE1C, NALF1, RBMS1, ITM2C, ZNF385D, RIN2, COL11A1, FOXG1, PEX5L, WASF1, FIS1, PRKCB, ZSWIM6, CHSY3, ITGA7, GABRB1, MRTFB, DGKI, CELF4, NRN1, AFF3, KCNJ3, PERP, TRPC5, CLSTN3
Column: Data_Sheet_1.xlsx-Sheet1-Unnamed_94

Genes (34): RFX3, ROBO1, MPPED1, KCNB1, CPNE4, LEPR, KCND3, G0S2, RAP1GAP2, IPCEF1, MSI2, GOLGA7, PPM1E, HS3ST5, ANKS1B, CAMK2G, ERBB4, UBC, REV3L, SNRPN, DCC, SNTG1, IDS, PAM, MEF2C, SLC4A10, NECAB1, RGS6, SGCD, ROBO4, TWIST1, CDC5L, PIK3C2A, FUT9
Column: Data_Sheet_1.xlsx-Sheet1-Unnamed_96

Genes (36): STX10, MTSS1, GBP2, UST, SLC12A5, CAT, PNMA2, GRIN2A, NEBL, PCLO, RBFOX1, VWC2, OPHN1, FRZB, CACNA2D3, KCNT2, NEGR1, PTPRE, KIF1A, LSAMP, GRIA1, TSPAN7, HBS1L, RNF43, NTRK2, TMEM132B, MRTFB, CHCHD7, LRRC7, DIAPH2, RBP7, PTCHD4, TOLLIP, CNTN5, KHDRBS3, CAMK2D
Column: Data_Sheet_1.xlsx-Sheet1-Unnamed_98

Genes (36): CELF2, ASAH2B, SUPT3H, AHR, BCL6B, RIMBP2, SLC6A1, MAST4, CRACD, RPL13, YWHAB, DCLK1, EPHX1, SH3RF3, DEPP1, MYT1L, NCALD, ENC1, CACNA1E, SARAF, SCN1B, SPP1, KCNT2, GPR143, PDE4D, RBM20, ERC2, FAM135B, RUNDC3A, ACSL1, RAB40B, MAP1B, MKLN1, UNC5C, KCNA2, CHRM2
Column: Data_Sheet_1.xlsx-Sheet1-Unnamed_114

Genes (30): DKK3, EEPD1, ADAM23, RASAL2, PREPL, HERPUD1, CCNI, ETV6, SLC1A4, CALM1, GPSM2, CDH8, CHD5, PCSK6, GOT1, ATP8A1, MAGI3, KCNH1, SORCS3, CLEC1A, SLC16A4, TMEM132B, PDE10A, GNAS, SYNGR1, NCF2, TTLL4, GRIN2B, CSMD3, MAST4
Column: Data_Sheet_1.xlsx-Sheet1-Unnamed_120

Genes (34): KIRREL3, PCDH11Y, CHL1, RIMS2, ZBTB20, SGK1, CAMK2A, SMARCA2, TTC28, CNTN4, RHOC, CCDC3, MICAL2, NUAK1, DLGAP2, NEUROD6, SERINC1, NCAM1, LMO3, CALM3, ATG4C, CCSER1, MGAT4C, EPHB1, ACP7, EPB41L4B, COXFA4L2, ANKRD30BL, ANKRD12, RPS6KA2, PPFIA2, MLIP, UBB, SRRM4
Column: Data_Sheet_1.xlsx-Sheet1-Unnamed_133

Genes (32): CNRIP1, RETREG1, CACNB4, EXT1, GRIP1, PTPRN2, NCAM2, TSPYL2, HEXIM1, XIRP1, HYCC1, GABRA1, RALGAPA2, MYO5C, OLFM3, KLF6, IDS, CDH13, ZSWIM6, STMN1, LINGO2, DOCK3, ZEB2, GRIN2B, LRRC7, SLC12A6, CALM3, PRKCE, HSP90AB1, PID1, LRATD2, ST8SIA3
Column: Data_Sheet_1.xlsx-Sheet1-Unnamed_139

Genes (30): SYNDIG1L, CACNA1B, PCSK2, SYT7, GRIN2B, TRMT9B, SYN3, CREG2, GPX8, MYO1F, CACNA1A, RIMS2, THRB, AFF2, LCORL, TLE5, ZNF385B, PTK2B, CD37, SULT1B1, APP, ANXA5, CDK18, GRIA1, CGRRF1, GABRA1, TAFA2, RPH3A, RAPGEF4, KCNJ3
Column: Data_Sheet_1.xlsx-Sheet1-Unnamed_147

Genes (33): UNC5D, CFAP36, WDPCP, DPYSL2, YBX3, SIRPA, RASAL2, KIAA1549L, MAFB, KCNB1, ANKRD36, SYN2, KCNMA1, ETS1, RTN3, FAM171B, SLC44A5, SLC39A8, STXBP5, UPP1, ARL4C, DGKB, XKR6, FRY, RNPEP, KCNQ3, FBXW7, AHI1, RPL13A, SHTN1, CSMD3, HIVEP2, ANKRD26
Column: Data_Sheet_1.xlsx-Sheet1-Unnamed_153

Genes (30): EML6, NELL1, DLGAP2, RAPGEF5, STEAP1B, NEGR1, LUZP2, KIF1A, PKNOX2, GPR155, CNTFR, ARHGAP26, SLC35F1, KIF1B, EPB41L2, HYAL2, PLCXD3, PPM1E, WBP2NL, LPCAT4, SV2A, ATP2B1, CSMD3, KIDINS220, TPPP, NBEA, GAP43, ATP5F1E, TENM3, ZEB1
Column: Data_Sheet_1.xlsx-Sheet1-Unnamed_155

Genes (31): EIF4A2, HSPH1, ERBB2, NETO1, RANBP17, FAM135B, KIF5C, SORCS3, DLL4, KIRREL3, FAM153A, SMAP2, FMN2, SYN2, EVL, MBD4, PABIR2, GRIK2, SMOC1, MYL12B, RIMBP2, PRR16, AHI1, SORBS1, NBEA, PDE10A, CADM3, RAPGEF4, THRB, INPP4A, CNTN3
Column: Data_Sheet_1.xlsx-Sheet1-Unnamed_171

Genes (30): ABLIM2, SLC39A10, OSBPL3, EPHA6, IDS, NPTXR, SLC16A2, TMEM229A, PAPSS2, PPM1E, GPR158, MDH1, RASAL1, CACNA1C, ACKR3, NAP1L1, TAGLN3, ZNF180, PCDH11X, CACNB2, RAPGEF2, PREPL, ALPK3, PHYHIP, MAPK1, CACNB4, MLIP, PHTF1, KIF21A, FRMPD4
Column: Data_Sheet_1.xlsx-Sheet1-Unnamed_184

Genes (31): SNRPN, KLHL5, ARHGAP26, SV2B, AUTS2, PTPRE, COXFA4, OTUD6B, EFNA5, CDK14, PLCD1, NELL2, GAPDH, PGK1, ZCCHC24, HSP90B1, GABRG3, LARGE1, CACNA1B, ANKRD12, LHFPL6, ABR, ADGRG1, CAMK2N1, PRKCB, SYP, PTPRJ, SCG2, EIF4G2, SLC35F1, ACSL5
Column: Data_Sheet_1.xlsx-Sheet1-Unnamed_188

Genes (27): RASGRF2, MARK1, NSG2, HSPH1, RPL37A, TMOD2, TCEAL2, ITM2B, RAB3A, HCN1, SLC2A12, B4GALNT1, ABR, PYCARD, PPM1E, NOS3, ELAVL2, HCK, TNRC6A, NDRG1, RIMBP2, SLC22A10, PTPRO, GABRB3, GFOD1, CAPN12, SLC25A12
Column: Data_Sheet_1.xlsx-Sheet1-Unnamed_207

Genes (21): FAM171A1, ARHGEF7, CYFIP2, HLF, CDH12, RPL41, CLTC, CYTH4, EIPR1, ACKR1, ACTG2, TM9SF4, MIPOL1, CACNG8, MBNL2, SIK2, RPS15, MAGI1, TSPAN7, GUCY1A2, CHSY3
Column: Data_Sheet_1.xlsx-Sheet1-Unnamed_241

Genes (13): VAMP4, EYA4, NOTCH2, EID1, SV2A, FKBP9, ST8SIA5, POMP, CEMIP2, PRKAR1A, GNB5, EPHA2, SPDL1
Column: Data_Sheet_1.xlsx-Sheet1-Unnamed_294

Genes (10): PLXNA4, SHANK3, NEK3, ATP6V1A, GOLGA8A, SPSB1, PRICKLE1, RAD9A, MGLL, HPRT1
Column: Data_Sheet_1.xlsx-Sheet1-Unnamed_296

Genes (10): RIMKLA, WEE1, RPL3, PRKAR1A, FOXO4, GLUD2, SHC3, STX11, RPS14, GLS
Column: Data_Sheet_1.xlsx-Sheet1-Unnamed_305

Genes (8): DMTN, EPN2, BMERB1, SLFN13, ARHGEF17, EIF4G2, NBPF10, GET1
Column: Data_Sheet_1.xlsx-Sheet1-Unnamed_338

Genes (8): CBFA2T3, RHBDD2, TLR6, AGPAT4, USP11, EFNA5, GPC4, PCDHGA6
Column: Data_Sheet_1.xlsx-Sheet1-Unnamed_343

Paper: PMC13260793
